Paper: PMC10758052
Gene lists read by software from the paper's tables and supplementary files (Rummagene). Names were converted to human gene symbols, whatever the organism studied; row order is not kept.

Column: thnov14p0662s2.xls-MDAMB231_VS_MCF10A-Unnamed_1
Caption: Supplementary table 2  Click here for additional data file
Genes (190): ACLY ACSL4 AGRN AHCY AIMP2 ANXA5 ANXA6 ANXA7 AP2B1 AP2M1 APRT ARF1 ARF6 ARPC3 ATL3 ATP1A1 ATP1B3 ATP2B4 B2M BAG2 BANF1 BASP1 BSG BUB3 CAD CAPN2 CARM1 CAV1 CBX3 CCN1 CCT7 CD2AP CD47 CD59 CD9 CDC42 CHMP4B CHMP5 CKB CLTC CNP COMT COPZ1 CPNE1 CPNE3 CTNNA1 CTNNB1 CYFIP1 DDX39A DHX15 DLAT DNAJA1 DNAJA2 DSG2 DYNLL1 EFTUD2 EGFR EHD1 EHD2 EHD4 EIF3I EIF3L EIF4A1 EPB41L2 EPHA2 EZR FASN FLOT1 FLOT2 FUS GART GNA11 GNAI2 GNAI3 GSN H1-4 HDAC2 HDGF HEXB HLA-A HPRT1 IGF2BP3 IGF2R ILF2 IQGAP1 ITGA2 ITGA3 ITGA6 ITGB1 ITGB4 JUP KTN1 LAMP1 LDLR LGALS3BP MACROH2A1 MARCKS MVP MYO1C MYOF NAMPT NDRG1 NIBAN2 NSUN2 NT5E PCNP PDCD6IP PEA15 PFDN1 PGLS PGM2 PMPCB PPL PPP1CA PRKDC PRMT1 PSAT1 PSMA1 PSMA2 PSMA3 PSMA4 PSMA6 PSMA7 PSMB1 PSMB2 PSMB4 PSMB6 PSMB7 PSMC3 PSMD11 PSMD13 RAB10 RAB14 RAB21 RAB2A RAB5C RAB7A RALA RALB RAP1B RAP2B RAP2C RDX RHOA RHOG RPL10 RPL18A RPL35A RPL4 RPL6 RPL7A RPL9 RPS17 RPS6 RRAS RSL1D1 RTCB S100A10 SDCBP SEPTIN11 SF1 SLC16A1 SLC1A5 SLC3A2 SLC7A5 SNAP23 SNRNP40 SNX3 SNX6 SQSTM1 SSRP1 STUB1 SUCLG2 TARS1 TFRC THBS1 TLN1 TMSB4X TNPO1 TSG101 TUBB2B TWF2 UAP1 UBE2L3 UGGT1 VPS4B VTA1 XRCC6 YBX1 YWHAG
